Source: Rummagene, which extracts columns of genes from supplementary tables. Genes are given as human symbols even where the study used another organism, and not in the table's order.

Genes (809): FADS3, PUF60, VPS37B, APBB2, BOK, FBXO32, PGAP1, DIPK1C, TPPP3, ST18, TTYH1, CCDC60, FAM135A, POLR2C, NKX6-2, RSAD2, FCHO2, CTBS, FAAH, CAPS, MICAL3, SPAG1, CNN3, LYPD1, DOT1L, TTYH2, NQO1, IRAK3, WASF1, QDPR, ATL1, FLNA, MFAP3L, PHGDH, JAKMIP3, CYB5R2, PLEKHG3, PSPC1, SH3TC2, HDGFL3, GFPT2, PPP2R1A, ANKRD18A, TMEM139, ITM2A, CFAP107, SPOCK3, PLP1, MATN2, RUVBL2, CALY, AKAP6, SMOC1, ZNF488, KIF19, NDUFA13, HOATZ, SGMS2, EFS, NACAD, ZNF704, FLNB, CARNS1, NOVA1, ABCA8, PSENEN, MAP1B, MEIS2, USP31, PLXNB1, XIRP1, CREB3, DRC11, PRKCQ, PARM1, NEK11, TMEM235, DIXDC1, CDH19, PLEKHH1, CBR1, TUFM, HIP1R, TEAD1, KDM6B, PHLPP1, PEX5L, RELB, LRRK2, LMTK1, KIF21A, ITPR3, MED13L, DDX49, ARFGEF3, ZNF217, MEGF10, SOD3, TARP, LAMC1, SLC22A17, EIF6, TUBB2B, CAV1, TUBB3, FAM13C, TEKT1, SPATA17, CFAP20, PLXNB3, NHERF1, MAP2K7, KCNMB4, RASGRP3, ISG20, GNAI1, UNC5C, CSRP1, SLC25A30, CDKN2A, PCSK6, LARP6, SFRP1, PPM1G, MAP7, FAM229B, ELOB, TMEM138, PRUNE2, RIBC2, TRIM9, CLU, APOD, PALM2AKAP2, TYRO3, GRIA4, CNTNAP4, PLPP2, ANK3, FIBP, KLHL32, KEAP1, SRCIN1, PTGDS, CNDP1, LRTOMT, RCAN2, ABLIM1, R3HCC1, SFRP4, MOK, PDLIM3, ATG101, TSC22D4, NT5DC2, EZR, SELENOW, ZDHHC9, CSF1, NAP1L3, C1D, ABCA2, CDH2, FGF1, NES, MS4A14, MYRF, GUCD1, HKDC1, MOG, KCNJ10, NFKB2, STK39, TIMP3, HBB, THRA, MAG, ITGA2, FIS1, PPFIBP1, MLF2, SOX10, PSEN1, TAGLN3, HYDIN, NELFE, NUDT16L1, DPYSL5, ADAMTS1, KCTD4, DNAJC6, FXYD6, ABCB10, SPOCK1, SLC7A11, SEMA3B, GJB1, JAM3, VWA1, GPD2, YWHAQ, ATP1B2, PTPRK, TPPP, MGST1, DRC3, FSTL1, PHB1, SLC20A2, RAPGEF5, KIF5C, TAFA5, HK2, B3GAT1, COL9A3, RABAC1, RFTN2, IL13RA2, PFN2, CD109, TUFT1, RASAL1, ALDH1A2, CADM1, RRP12, TSPYL2, TRIM59, IGSF11, HHATL, BCAS1, POLR2L, TUBA1A, MAL, CDC42EP2, KITLG, GPRIN3, RNH1, INPP1, GPR37, NSA2, CHCHD2, NECAB1, POPDC3, EEIG1, HID1, SQSTM1, SHC4, OSCP1, SASH1, THAP4, PKIA, UBE2J2, TTLL7, ID4, PHLDB1, ACTN2, CRYAB, SPMIP6, MANBAL, PLPP3, LIFR, DUSP8, NFASC, MAP1LC3A, LIMCH1, PRDX5, TCEAL2, FUT9, VGF, PKP4, TMCC2, ERI3, CFAP276, RTKN, GPRC5A, FRMD6, GJC2, KCNN3, ERBB4, KCNH8, USP54, PCDH17, AZGP1, SCG5, ACOT7, RNF144A, PDAP1, PSAT1, TF, DHCR24, ARNT2, SRGAP1, DOCK9, AGT, OLIG2, NCAM1, ELK4, SLC6A1, CCDC181, CD200, SLC13A3, ASPA, ABTB2, EHD1, POU3F2, TNFRSF12A, PCBP4, ZIC1, AHNAK2, ADAMTS18, ANXA2, GPC4, SOX13, ZNF365, HAPLN2, ZFHX4, MAP1A, MRPL47, CORO2B, PHLDA3, TMEFF2, YIPF3, ENPP2, ZNF622, LMF1, HDGF, VXN, EFHB, EMP3, PPIL6, ANO4, ITPKB, FERMT2, DYNLRB1, TSSC4, KLHL21, PLLP, ZNF462, C19orf47, STMN1, AMOTL2, PCYT2, CABCOCO1, SERPINE2, PPIF, CCL5, CALD1, INHBA, PHYHIPL, POLR2E, CYP1B1, TRIM2, TMTC2, PI16, GPR155, ST3GAL4, CFAP46, DRC1, HABP4, OLIG1, PEG10, GREM1, PTPRS, INHBB, GMPR, SGCD, DNAH17, PLEKHA6, SGTA, BMERB1, CDK2AP2, ENKUR, IP6K1, SNU13, TALDO1, CCN1, ARHGEF10, WNT1, FOXJ1, LAYN, GOLGA7, PLAAT3, PRAF2, DBNDD1, CALHM6, DNAJB5, PSMD8, ADAMTS4, WWTR1, MOBP, MAFA, NDUFAF3, ELOVL7, FGFR3, NDUFS8, CAPN2, SLC2A6, RBM42, SEPTIN8, DNAH12, FXR2, NRSN2, GADD45GIP1, TOGARAM2, ADA, PPP2R2B, FAM222A, SPSB1, CAVIN1, NEGR1, DPP6, SAP30BP, PPP1R16B, DUSP14, KDM1A, NAV2, AGPAT4, ACTN4, ANGPTL2, PPFIA2, RETREG1, IFT46, IQCK, SAMD9, BEX1, LHPP, SLCO3A1, ANKS1B, TMEM222, LRP2, FBXO2, LGI3, DNAI3, PRMT1, PPP2R3A, CFAP126, VWA3A, ERMN, PTN, ARHGAP15, KANK1, TIMP1, SLC44A1, CLPTM1, GRAMD2B, GNAO1, JAKMIP2, NCS1, ATP6V0B, USH1C, PSMC4, AIF1L, MAPK10, EFHD1, UGT8, FGFR2, IFNG, COQ4, TBC1D9, GNAZ, HAX1, COBL, IRS1, PHF5A, NDRG4, HRAS, GLTP, NKAIN2, CAV2, C1orf198, COLGALT2, WSCD1, MT1F, UBXN2B, NEFM, CD22, NDFIP2, LRRC8A, TMEM208, POLR2J, FOXG1, CDK18, NDRG1, PCDH9, EIF4G1, FBRS, STMN4, ZDHHC11, CLDN11, KIAA1755, KAZN, CERCAM, DENND11, SYNJ2, SPIDR, SCARA3, BAALC, APOOL, PTER, HSPB8, POMT2, CTTN, SLAIN1, CCR7, FAT1, MAP7D1, GZMA, FAM107B, PIEZO2, MCAM, NCALD, GPRC5B, TPRN, PES1, ELAVL3, CFAP77, PTPRD, SLC2A13, CADM2, FA2H, PLS1, FBXO7, CFAP90, VPS28, DNAI1, APLP1, SLCO1A2, MAP3K1, KCNK1, MAP6D1, ARHGAP23, ZNF555, ARHGAP39, LSS, UPP1, PDE3B, UHMK1, ZNF787, SPACA9, SORBS1, MRPL54, PIR, ADARB2, LHFPL6, HSPBP1, TMEM151A, CIMAP3, SEC14L5, CFAP45, VAMP2, CXCR2, C10orf90, NWD1, CFAP69, PREX2, CD300LB, APBB1, GPR82, NDN, PLS3, ITGB8, DNAI2, FOSL1, ZNF292, SLC12A2, FAM184A, SV2A, MBP, CKB, AMER2, OTUD7B, GEM, USP6NL, EPB41L1, BNIP3L, KLHL4, ZIC2, NUDC, EIF2S3, FANK1, NFKBIB, PQBP1, PPP1R14A, PRR18, POLR2I, HERC3, CCDC39, RHBDD2, ERBB3, MPP2, ZBTB7C, LPP, SRXN1, APC2, CRABP2, COL5A3, SPAG17, PTPRF, SEC61A1, RARG, DAAM2, SYNM, CMTM5, FBLN1, FAXDC2, MAPT, ELAPOR2, RSPH1, NECTIN1, IL11, SERP2, SLC6A9, SNRPB, BCL7C, KIF1A, RFX2, KLRC3, PHF21B, MYH10, UCHL1, SPARC, AK5, DNER, WHRN, PDE4DIP, RALY, SEMA6A, PMF1, ADAM28, MPDZ, ATP6V0D1, CFAP73, SOX8, FLNC, SLC38A1, CSRP2, CDC42EP1, LRRN3, CFAP144, NRXN1, DRC10, CADM4, ATP5MC1, SKAP2, AP2S1, CLDND1, GSTO2, GOT1, PIERCE1, POLR2F, CD1D, COL4A5, DMWD, PTPRC, CLIP3, CNTN2, ABHD17B, SIRT2, LANCL1, ENAH, ELOVL1, GRM3, SLC27A6, KIF1B, CCN2, CFAP210, KLK6, PSMD2, FEZ1, CIMIP6, NID1, GET3, AURKAIP1, MMP19, CNP, ELOF1, CYP7B1, HBA2, CAPN3, RPL23, KIF9, SCAMP3, SH2D2A, SLC45A3, NTM, CLCF1, MYG1, OPALIN, TMEM125, PLEKHB1, AK7, SLC24A2, MTSS2, TMC7, CDS1, CHST3, LRCH2, SEPTIN4, ANLN, NGFR, GZMB, PLCB4, FBXL7, FOLH1, FAIM2, S100B, SPRING1, SUN2, FIGN, SYNE1, CCDC88C, ARMC9, CFAP95, BMP7, IL7R, C21orf91, BBOX1, PDE1A, AKT1S1, SOX2, PBX1, GCLM, EIF3B, PITHD1, C1orf122, SLC47A2, DNALI1, RUSC2, MSI1, CFAP47, EN2, RHBDF1, SIK3, SH3GL3, SLC48A1, AP1S3, CA2, RGS3, SOWAHA, NMB, OTUD5, SERPINI1, ART3, SERTAD1, SPAG9, ARC, TUBB6, ATG13, NRIP3, MAP2K3, PLEKHA2, HBA1, SPATA33, FAM131B, PMP2, NR1H2, TSPAN5, PPP1R9A, CLMN, SYBU, MARCKSL1, TUBB4A, UQCRC1, FEN1, TMEM98, AOPEP, FAM124A, SPOCK2, EMP1, DKK3, CLXN, KCTD8, NCMAP, TCEAL7, ZNF521, APPL1, FYN, CEP170B, RBP1, GPM6B, SYTL3, SGCE, FAM181B, GNL1, LAPTM4B, PARD3, TCF7, RRAD, TMEM229A, ITGA1, CRIP1, CELF2, ZNF827, OTUB1, PAN3, MYLK, DOCK4, CYGB, DPF1, FAM171A1, RAI14, NPDC1, CD2AP, DNM3, OMG, PRDX1, F3, EDIL3, NCAM2
Column: 40478_2019_736_MOESM6_ESM.xlsx-DE_genes_CD271_vs_CD11b-Upregulated_genes_in_CD271
Caption: The lists of genes used for this analysis are provided as Additional files 5, **6**  Table S6. Genes differentially expressed in CD271+ NSCs in comparison to CD11b+ microglia cells from PD and control donors pooled together. (XLSX 120 kb)

Genes (66): APPL1, FCHO2, PLEKHA2, USP6NL, GPD2, VHL, TBC1D9, KLHL5, PDE3B, ARHGAP15, CTBS, MAP3K1, ZNF217, POLK, GPRIN3, PHC3, SRGAP1, PTPRC, KANSL1, C1D, MS4A14, SKAP2, NSA2, LRRK2, GPR82, VPS36, CXCR2, SCAF8, UHMK1, UBXN2B, CD1D, FOXN3, SPIDR, CD2AP, ADAM28, ELK4, PAN3, CALHM6, ZNF292, SAMD9, PLS1, EIF2S3, HP1BP3, CELF2, DOCK4, GPR155, BNIP3L, SLC2A13, SP100, LPP, FAM135A, IRAK3, SYTL3, RPL23, DENND11, HK2, NCMAP, APOOL, PTER, PDCD6IP, KDM1A, HELZ, MED13L, HERC3, ABCB10, SLC25A30
Column: 40478_2019_736_MOESM6_ESM.xlsx-DE_genes_CD271_vs_CD11b-Downregulated_genes_in_CD271

Genes (397): CMTM4, COL5A3, CRISPLD1, STON2, RGS22, PSD2, CCDC13, FZD3, GON7, PCSK1N, PAX6, COL21A1, ACACB, DBN1, SPTBN1, IFT57, ARMC3, NAT14, TPD52L1, DCDC1, FBXL2, SLC47A2, IFT46, GRAMD2B, ARK2C, LRRC23, CFAP53, TUSC3, SLC16A12, DCDC2, CFAP45, MAP3K19, TMEM47, ZMYND10, OGDHL, SLC4A4, SLC7A2, RGMA, PROM1, MAP6, ATP2B2, GET1, PRICKLE2, WDR54, BBS1, EFHC1, LRRIQ1, PKIG, LMO3, GLIPR1L2, CFAP52, RAB4A, PIRT, CFAP100, EID2B, ENPEP, ATP1A2, NEK5, KIAA1671, SLC9C2, KCTD1, PPP1R1B, SERPINE2, GYG2, CFAP73, DYDC2, FAM81B, ECM2, TMEM232, TMEM231, NEBL, NELL2, DTNA, NFIB, DNAH12, IFT22, CLXN, LGI1, NTRK2, CCDC30, NDN, ECRG4, CNTN3, MLC1, TRMT9B, MYLK3, EFNB3, RFX4, DPP6, WDR49, PAMR1, IGFBP7, KLHDC9, CC2D2A, RTN1, CD24, SLC16A9, IFT81, CFAP44, LRP6, SOX6, PTPRF, PEX39, SYTL4, KIF21A, CFAP57, CFAP144, MAPK4, NRG3, HOATZ, VWA3B, MPDZ, EPHX2, PARD3, MT1G, ARMC2, IARS2, PRR29, DYNLRB2, TACC2, CAPSL, FILIP1, FXYD6, NPHP1, ACYP1, PI16, SYT9, JAKMIP2, IGFBP5, TTC29, ITGA2, DNAH11, DPYSL4, SPA17, CFAP61, FBXO36, REEP1, NEK4, GJA1, HELZ2, SPMIP6, SPAG16, C6orf118, DYNLT5, CAPS, RND2, DDAH1, TGFBR3, NDUFAF6, SPAG8, FHOD3, MASP1, DZIP1, CSMD3, ENPP6, ST6GALNAC2, CFAP206, CLIC6, PALMD, BBOX1, ODAD2, CCDC146, KCNJ16, CEP112, DYNLT2B, PDE8B, ANGPT1, ERICH3, RPGR, NDRG4, NWD1, AK7, SPATA6L, CADM1, CDH2, TNS1, CABCOCO1, GMPR, TRUB1, PCP4, MGST1, FAM227A, DDB1, DZIP3, KCNIP2, GPM6A, FAT3, MDH1B, SLC9B2, LRP11, CCDC191, CFAP91, SPATA17, ELMOD1, FTO, TENM3, DKK3, DRC3, DNAH7, SHISA9, PPFIA2, SORBS1, CETN3, ITGB4, AK9, CTNNA2, CFAP263, SPARC, CISD1, STK33, PARVA, DNAH5, ABI3BP, CEP126, RSPH9, KCNH2, LRRC3B, CFAP43, NNAT, MYO5C, SPATA33, FBLN5, KCNJ3, CFAP276, CFAP90, CDH4, SPEF2, TSPAN7, GABRG1, SRI, DRC9, TRIL, PACRG, EFEMP1, GLRB, TEX9, ZIC1, EHF, SALL2, GPC4, PBX1, SAXO4, CIMIP6, HPSE2, ADAM22, CFAP299, PRKG1, MNS1, CP, MORN2, IFT54, SPAG6, CRB1, EBF1, ADCYAP1R1, ODAD4, TM4SF1, LTBP1, RPH3A, ICA1L, NEK11, DNAAF11, PARD3B, ST8SIA1, CFAP298, SLC14A1, ITGB8, WWC1, CETN2, ABAT, RSPH1, DYNC2H1, MAOB, DRC11, LRRC71, FUT9, KATNAL2, C8orf34, MTMR11, RAVER2, CPS1, ZMYND12, METRN, PEX11A, TEKT1, DNAAF1, WASF3, EFHC2, ENPP5, SOD3, INHBB, IFT27, CCDC170, CAPS2, MAPK10, GRAMD1C, TMEM17, DMKN, C1orf141, FBXO15, CNTN1, RDX, CLU, AQP4, FMN2, CHST9, CTXN1, GLO1, AGBL2, SFRP2, DSTN, CNKSR2, SIX3, SORBS2, CIMAP1B, ADCY2, DPYSL3, FABP7, AKR1C3, GPC6, ANKRD66, TPPP3, TEKT2, FHL1, ARNT2, MT1F, LRP1B, SYBU, TSGA10, TOGARAM2, AGT, SCN9A, LPAR4, DNAH10, CALY, GABRB1, PGR, BBOF1, KCNN3, CAP2, TMEM67, FIBIN, DYNC2LI1, ZBBX, AK1, NGEF, SULF1, LRP2BP, GABRB3, SPATA18, EPDR1, HYDIN, FAM229B, FAM169A, CRLF1, NME5, CPE, PZP, DMD, LRRC49, RARRES2, GALNT18, SLC39A12, NEGR1, LRRC34, PNMA2, ELOVL2, FAM107A, PLCE1, RIBC1, CIBAR2, C1orf21, CFAP70, NDUFS6, USH1C, KANK1, PTPRZ1, S100B, TSPAN6, CD36, FOLR1, SMAD1, PURG, NTN1, DRC12, ADGB, CACHD1, ALDH3A1, MKRN3, CFAP65, TMEM178B, ADGRA3, ASPH, EPCIP, PLEKHG1, FLNB, ENTPD2
Column: 40478_2019_736_MOESM5_ESM.xlsx-Downregulated_genes_CD271_NSC-Gene
Caption: genes. The lists of genes used for this analysis are provided as Additional files **5**  Table S5. Genes differentially expressed in CD271+ cells in comparison to SVZ homogenate from control donors and differentially expressed genes in CD271+ NSCs from PD patients compared to CD271+ cells from control donors. (XLSX 189 kb)

Genes (26): DNAJB1, PAK1, CABLES1, CRYBA4, HVCN1, TTYH3, ZSCAN16, ZNF10, ENG, OLR1, CNOT6L, HSPA1A, SLC7A8, LIMD2, C16orf54, TET2, ARG2, NLRP4, PLD3, HRH1, SOCS6, HSPA1L, USPL1, KDM2A, LGMN, RAD51C
Column: 40478_2019_736_MOESM5_ESM.xlsx-Upregulated_genes_CD271_NSC-Gene

Genes (262): ST13, ADAMTSL3, MYBPC1, TCEAL7, TCEAL5, COL4A2, NEK7, MARCKSL1, DCUN1D5, PAK3, APLNR, BCAN, RASSF2, MGAT3, OLFM1, CDC14B, SYT1, DYNC1LI2, CPEB2, ENAH, KPNA6, FAM131C, NAPEPLD, VRK2, STARD7, SCG2, COBL, SYNM, SEPTIN3, FAM219A, KIF1C, USP31, SESTD1, PTP4A2, LHPP, ANKRD40, CAVIN2, IL17D, ARPP19, KLHL20, KAT7, SLC38A1, TJP2, CHI3L2, LHFPL6, MOXD1, RAPGEF4, PGAM2, RGS5, GABRA2, TMCC2, TGFB3, KLHL42, CPNE6, RAB11FIP4, PKP4, PHACTR3, SNAP91, PRSS23, GDF11, RAB3IP, SH3PXD2A, IRAG1, TSHZ1, NIPAL4, FGF1, CCSER2, ADCYAP1R1, NCAN, ALDH8A1, MYCT1, PPM1K, SPTAN1, CAMK2A, DLG1, ALDOC, MYCN, KLF15, RBSN, USP54, ADAMTS9, ADGRL3, SLC1A2, ALDH1A1, PTPN11, MTCL3, NGRN, PLCXD3, ANGPTL4, ACVR1C, PDGFRB, ANP32B, GFAP, S1PR1, FAM168B, TPD52L1, DNM3, BCL2L2, ARRDC4, ALAD, STXBP6, CEP104, WNK1, PINK1, FBXO32, HABP4, AHCYL1, PRTG, PPP2R2C, RBFOX1, MRO, TNS1, MAN1A2, ARF3, MTURN, ACVRL1, LRP4, TCFL5, MYLK, PCDHB4, LIX1, BEX2, EPAS1, AQP4, PMP2, CPAMD8, DTNA, TPST1, CALCRL, SPARC, CBFA2T2, INPP1, DDR2, BGN, PRKAR2B, NFE2L1, INSR, GAREM2, ZFYVE21, TUBA1A, NDRG1, UBE2R2, SCG3, KCNIP2, AKAP11, ZCCHC24, DCTN1, PAQR6, PODXL, SOCS7, FXR2, SST, ZNF609, PRKCA, ZNF423, PDZD2, DGKB, MON2, HEPH, NAV1, ZNF540, ZEB2, KAT2B, ESAM, TRIM41, CDC25B, CDIP1, LMOD1, C1orf21, KCNAB1, TMEM161B, TMEM132B, RIMS1, NDRG2, SLC35F1, PCSK2, ZBTB4, ZC3H7B, S100A13, ARHGEF7, RASSF1, LSAMP, TRAK2, PPP2CB, GAB2, ACTA2, PAIP2B, KIF5C, CHST1, TP53INP2, BRD10, KIF1B, SRARP, SMAD9, ERBIN, RHOBTB3, PDE4D, SERINC3, PIANP, CLEC14A, IGDCC4, EIF4ENIF1, PDGFRA, HIPK2, PCSK6, ITM2A, NTRK3, IDS, MAN2A1, THBS2, RGS4, C1S, TERF2IP, BCAS1, SLC16A7, SRPX, GABARAPL2, MORF4L1, GAP43, CTNNA1, ATN1, AQP1, COQ8A, CTNND2, SLC8A2, LURAP1L, ZNF780B, MAPT, CASC3, LSS, FBXW11, NCOA1, CCDC85A, GALNT15, ZNF793, TNC, PDE2A, SPEG, WASF3, CA11, TULP4, APOLD1, RILPL1, LUZP2, SPARCL1, MBP, CLCN4, PPP1R1A, ADIPOR2, CD34, PAFAH1B2, SAMD4A, LRRC8A, PIP4K2A, SEMA5A, GNE, FXYD1, GUCY1A2, OTUD7B, MAP4, ADGRF5, NSG2
Column: 40478_2019_736_MOESM5_ESM.xlsx-DE_genes_CD271_vs_SVZ_Cntr-Downregulated_genes_in_CD271_NSCs

Genes (324): IL10, MICAL1, PYCARD, OSM, BTK, PSMC4, KLF6, TSPO, DHRS9, GADD45G, CYTH4, HLA-B, EML4, RGS19, PDGFB, CYCS, IRX5, CSF2RB, ACSL5, NRP1, CYBA, RIPK2, SLC15A3, IGSF6, RGS16, ZC3H12A, CHCHD6, POU2F2, ARHGAP25, FHOD1, RPL22L1, HCLS1, SLC26A2, IFI30, KYNU, SCAMP2, ATP6V0B, VARS1, PLD4, LAPTM5, ST3GAL6, CDC37, ERAP2, CD53, PIK3CG, SLC17A9, CTSL, PLAUR, WDFY4, TGFBR1, CAPZA2, DUSP2, NCK2, RNF149, CYBC1, NR4A1, RIOX1, PLK2, CCND1, IL6R, RAC2, ZNF710, CD300C, ARHGAP27, APBB1IP, PRXL2C, EVI2B, CD300A, LTC4S, MAN2B1, RPN2, OTULINL, UBA7, SH3TC1, TMEM119, BTG1, TNFAIP3, LILRB4, IL1B, RASAL3, ETS2, NAA20, XIRP1, DUSP6, EGR3, DUS1L, GPX4, HCK, HCST, EGR2, CHST11, LRCH1, ITGB7, TYROBP, TNF, RPS2, IRF8, GPR84, PROCR, GRN, B2M, CEBPA, HLA-DRB1, KRTAP4-12, RBMX, LCP2, UCKL1, STARD5, SERPINF1, CD69, RGS2, PLA2G7, COXFA4L3, IL10RA, PLAU, CD68, MOB3C, B3GNT2, COPE, IER3, GAS6, RPS6KA1, TLR2, TM2D2, FGL2, B4GALT1, TYMP, CD14, PTGER4, TRMT1, CASP1, SQOR, TLR1, TRMT10C, ARHGAP4, CCR1, MYL12A, IL16, MYDGF, SRP19, OAS1, TLR3, RASSF5, CCRL2, ATP6AP2, PHLDA1, SP100, OSCAR, PILRA, CMTM6, LHFPL2, NFKBIZ, NRROS, CKS2, TAGAP, IL4R, ATP5MF, NRARP, ITPRIP, FOSB, SERPINA1, SCIN, DNAAF2, ATF6, PAG1, RPLP0, OAS3, PTGS2, S100A4, AP2S1, RHOH, TFEC, SLC39A4, SRC, SRSF7, CDC42EP3, TNFSF13B, GIMAP2, TOR4A, JUNB, TNFRSF14, GAK, LCP1, EPSTI1, IFNGR2, PLK3, EDF1, GPSM3, ACOT9, SRA1, PMAIP1, CCL4, NKX3-1, HSPA5, C1QC, ARHGAP24, PHF5A, CD37, IL1A, TRPM2, CD84, DOCK11, GRAMD1A, KDM6B, FILIP1L, DDX5, AP1M1, TCIRG1, YPEL5, FCER1G, FXYD5, TNFAIP2, CFAP144, SAMSN1, MFSD1, C1QB, P2RX4, ENG, SPI1, LAIR1, LPAR6, DDX39A, IER5, PLD3, RHBDF2, CD48, CAPG, NRIP3, ERICH1, CITED2, CLIC1, TMEM70, STX11, CYFIP1, TRIB1, MAFB, SCAMP3, HAMP, TNFRSF10B, CCL3, GGH, GLA, IL6, KBTBD8, SSR4, BCL2A1, COMMD8, ZNF267, CDC123, G0S2, ARRDC1, EGR1, RBM3, MX1, STK10, LYN, INHBA, MMP19, PRAM1, UBASH3B, RILPL2, PPP1R15A, PI4K2A, DOCK2, PTGS1, GPR183, PIK3R5, IER2, DERL3, TIFA, CIB1, CCL8, RBM47, TRA2B, BCKDK, PTPRC, RPL28, ADRB2, CARM1, PIK3AP1, SNRPB, FOXJ1, RPS15, RNF2, SAT1, GK, P2RY13, SOAT1, CCR5, SELENOO, GNLY, NOP10, PLEK, STK17B, UNC93B1, SERPINB9, B3GNT5, S100A11, PLXNB2, NFKBIE, LAP3, ADAP2, FCGRT, HLX, SUSD1, BACH1, CREG1, ITGAX, EFHD2, CD58, NINJ1, UBE2D1, CAPZB, WAS, STAT6, OTUD1, TNFAIP8, RUNX1, CCNL1, MLXIPL, TMSB10, JPT1, CTSS, CD83
Column: 40478_2019_736_MOESM5_ESM.xlsx-DE_genes_CD271_vs_SVZ_Cntr-Upregulated_genes_in_CD271_positive_NSC

Genes (403): KANK1, SPATA17, SPATA33, MRPS7, FOLR1, SORBS2, GMPR, MYLK3, FXYD6, MYO5C, DNAI7, CFAP52, PNMA2, CFAP91, MKRN3, CSMD3, RHOC, PI16, CTNNA1, ACSL6, NEK5, PTPRF, SEC14L5, FTO, MORN2, BEST4, EHD3, NWD1, SLC4A4, DRC11, SPMIP6, MYRIP, KIAA1671, CCDC24, STK33, NDUFB6, NOS3, ACYP1, SH3BP4, ZIC1, CFAP144, EFHC2, SMYD2, MFAP3L, WASF3, TMEM231, ZMYND10, FBLN5, USH1C, C8orf34, CNTN1, IFT57, SLC47A2, CFAP61, DNAAF3, MASP1, DYNLT5, PLCE1, PLTP, DKK3, KCTD1, COX6A1, RSPH4A, TUSC3, SGCE, OGDHL, RARRES2, FAM81B, COPS9, SPAG8, LMO3, ADCYAP1R1, TOGARAM2, DLG5, ENPEP, MYO3A, ITGB8, METRN, NGEF, NFATC4, ARNT2, LRRC34, TENM3, OSBPL5, RND2, FABP6, IFT22, ITGB4, CCDC13, ABI3BP, DPYSL4, SLC14A1, TSNAXIP1, C1orf141, DRC3, CETN2, AK1, ENKD1, CAPS, CPNE2, PPP1R1B, DNAAF11, CDH2, GLO1, ALDH7A1, TSPAN3, PCDHB4, KCTD18, GRAMD1C, GPC6, NDN, KCNH2, FLNB, TUFM, SFRP2, ATP1A2, TSPAN7, STIM1, ADGRA3, PDE1A, PBX1, CD24, SPARC, CFAP263, GRIN2A, IARS2, FAM227A, SULF1, ARMC3, TEKT2, CAPSL, NRG3, FAM229B, SLC16A9, CKB, MT1G, CFAP65, PRKG1, PLEKHA7, DNAH12, EFEMP1, DAG1, REEP1, CFAP90, MTMR11, ENPP5, LANCL2, TRUB1, ABAT, GPR17, CFAP43, LRRC3B, PKIG, ROBO2, GALNT18, PAMR1, TNS1, NTRK2, DYNLT2B, DNAH5, ZMYND12, PFN1, CORO2B, CTNNA2, SMAD1, PROM1, FIBIN, GDPD2, IGSF11, RPH3A, GPM6A, FAM219A, C2orf81, PCSK1N, CABCOCO1, RAVER2, PARD3, NFIB, MAPK4, TPPP3, CHST9, EFHC1, FHL1, CD36, CPE, ST8SIA1, PPFIA2, HSD17B10, EPDR1, AK4, GET1, FZD3, S100B, SLC9C2, TMEM178B, ATP2B2, BBOX1, TMEM17, MPDZ, AQP4, ALDH3A1, RHBDD2, CLU, CPS1, SLITRK5, ICA1L, SYT9, CIMIP6, NNAT, ECRG4, INHBB, KATNAL2, TMEM47, CACHD1, VDAC1, CCDC30, ODAD4, EHF, GABRG1, PARVA, HOATZ, DHRS11, AKAP19, KLHDC9, SRI, EPCIP, SPATA6L, FAM169A, CRIP2, PGAP4, NDRG4, MAP6, CMAS, CTXN1, GYG2, SLC39A12, PIRT, CFAP299, PTPRZ1, CLIC6, RFX4, GJA1, RNF32, PACRG, FABP7, CFAP276, KCNIP2, C6orf118, TMEM232, WDR54, IL20RA, CNTN3, CFAP77, EYA1, GLRB, LTBP1, APP, MAP3K19, RALGPS1, NELL2, IGFBP7, STXBP1, ANKRD66, TEKT1, MDH1B, SOX6, CMTM4, MT1F, PURG, ANGPT1, PALMD, TGFBR3, RSPH3, FAT3, LRP11, CFAP57, ENPP6, PPP1R42, SYNPO, NAT14, WWC1, GABRB3, SOD3, PALM, SUN1, COL8A1, PSD2, ENTPD2, DMKN, SPA17, DDAH1, CLXN, PEX39, LINGO2, FUT9, PRR29, TEX9, AK7, SCN9A, CRB1, TTC29, LRRIQ1, RTN1, DYNLRB2, SAXO4, NEBL, MPL, PAICS, MLC1, SLIT3, GRAMD2B, RAB4A, DEUP1, IGSF1, DCDC2, EPHX2, LURAP1L, ZBBX, CALY, CRLF1, SIX3, TCTN1, DCDC1, KCNJ3, NEGR1, ADGB, PPIC, IL17D, CFAP70, LSAMP, DPP6, CRACD, DYDC2, KCNN3, CCDC170, STON2, TPD52L1, CEP126, TMEM59L, ELMOD1, EBF1, CCDC8, LRP2BP, CRISPLD1, BBOF1, CP, NME5, DNAH10, EID2B, AGT, BPNT2, ELOVL2, THRA, LRRC71, RGMA, PLEKHG1, MAOB, IGFBP5, TSPAN6, RSPH1, GPR37L1, RSPH9, PSAT1, ABHD14A, LGI1, CNKSR2, NDUFA7, TACC2, ECM2, VWA3B, CFAP53, PAQR6, VWA8, DPYSL3, CFAP100, FBXO36, CFAP73, ADAM22, FHOD3, DRC12, DNAH7, TRIL, RIBC1, ADCY2, THSD7A, ODAD2, ARK2C, ERICH3, SPAG6, RGS22, GABRB1, BCAN, FMN2, CIMAP1B, KCNJ16, IFT140, SPATA18, PARD3B, DYNC2H1, GREM1, SALL2, ITGA3, PRICKLE2
Column: 40478_2019_736_MOESM5_ESM.xlsx-DE_genes_CD271_NSC_Cntr_vs_PD-Downregulated_genes_in_PD

Genes (61): SIRPB1, HSPD1, NKRF, LTB, ARL4A, NR4A2, MARCHF8, PIK3R3, CMTM6, JMY, PRKCB, RBBP5, BCL11B, CREM, ZC3H7A, PAK1, TENT4B, BCAS2, USPL1, MIS18BP1, SETX, CCL18, TET2, RASSF1, CNOT6L, CTR9, CDK11A, OLR1, KIF20B, MAP3K2, INPP5B, GCC1, PPP1R10, HRH1, NUFIP1, CYTIP, CABLES1, EVI2B, ZBTB11, PRMT9, ABCB4, GATA2, CGAS, KDM2A, TFCP2L1, HSPA1L, HNRNPU, CRYBA4, HBA2, DNAJA4, SOX4, RAD51C, MALT1, FHL2, ZNF10, PHF8, MIER1, DDX27, PHACTR1, ZNF331, DBF4
Column: 40478_2019_736_MOESM5_ESM.xlsx-DE_genes_CD271_NSC_Cntr_vs_PD-Upregulated_genes_in_PD

Genes (19): IMMT, MDH1, ATP6V1A, HK1, RAB7A, SERPINB1, RHOG, RPS3, RAP1A, DDX17, LPCAT2, CAPZA2, VAT1, ALDOA, HSPA9, HSPA1A, HIBADH, RPS4X, TLN1
Column: 40478_2019_736_MOESM7_ESM.xlsx-Proteomics_CD271_NSCs_PD_vs_Cnt-Downregulated_proteins
Caption: of genes used for this analysis are provided as Additional files 5, 6 and **7**  Table S7. Proteins differentially expressed in CD271+ NSCs and SVZ from PD patients in comparison to control donors. (XLSX 21 kb)

Genes (5): QKI, ATP5PD, PGRMC1, SMC1A, CSE1L
Column: 40478_2019_736_MOESM7_ESM.xlsx-Proteomics_CD271_NSCs_PD_vs_Cnt-Upregulated_proteins

Genes (50): ABCA2, CYSTM1, PTGES3, CYBC1, STXBP1, OPALIN, CYCS, TMLHE, GABARAPL2, SLC2A1, RPS23, TNR, SNCA, SGTB, CAMK4, OAT, IVD, CLDN11, SCN3B, DNAJB1, CD9, PTPRZ1, BAG2, CLIC4, VPS41, STUM, GPR37L1, RPL21, MT-ATP8, RPL8, MT-ND2, ORM1, BRK1, VAMP5, KCNMA1, PACSIN3, RPL38, GAPDH, RTN4, LACTB2, C4orf36, COPS8, AASDHPPT, MINDY1, RPL14, SLC16A1, DBN1, SHISA4, TPPP3, KIF20B
Column: 40478_2019_736_MOESM7_ESM.xlsx-Proteomics_SVZ_PD_vs_Cntr-Downregulated_proteins

Genes (31): STX8, ATAD3A, PDXK, CHP1, MMUT, UBE2K, LIPE, UQCRQ, PEA15, DNM1, UQCR11, OSTF1, PLCD3, ATAT1, PPIL1, SH3GL3, CEND1, CCDC90B, SH3BGRL2, ECHDC1, ME1, TMOD2, DCLK2, PLPBP, RPA2, PTPMT1, LHPP, MTMR10, AP1B1, ARF6, CLU
Column: 40478_2019_736_MOESM7_ESM.xlsx-Proteomics_SVZ_PD_vs_Cntr-Upregulated_proteins

Paper: PMC6545684
